Paper: PMC7372942
Gene lists read by software from the paper's tables and supplementary files (Rummagene). Names were converted to human gene symbols, whatever the organism studied; row order is not kept.

Column: 1414-431X-bjmbr-53-9-e9717.nxml--Genes
Caption: to be crucial for MI/R, including CCL2, LCN2, HP, CCL7, HMOX1, CCL4, and S100A8 (**Table 2**)  Protein-protein interaction network degree of identified hub genesCCL2LCN2HPCCL7HMOX1CCL4S100A8
Genes (7): CCL2, CCL4, CCL7, HMOX1, HP, LCN2, S100A8
